Gene lists read by software from the paper's tables and supplementary files (Rummagene). Names were converted to human gene symbols, whatever the organism studied; row order is not kept.

Genes (9): APAF1 CLK1 CLK2 PRMT1 PRMT5 RBM39 SF3B1 SRPK1 SRSF3
Column: v1.xml-Table_2-Target

Genes (21): ATM BAX BCL2L11 BCL2L12 BRCA2 BRD9 CD274 ERBB4 ERG EZH2 FGFR1 GLDC IL5RA MCL1 MDM2 MDM4 MKNK2 PKM SLAMF6 SRSF3 STAT3
Column: v1.xml-Table_4-Pre-mRNA_target

Paper: PMC13589949
